Source: Rummagene, which extracts columns of genes from supplementary tables. Genes are given as human symbols even where the study used another organism, and not in the table's order.

Genes (1379): ANKRD36C CASP10 CDH3 SLC16A10 STAC3 TTC38 LRP4 MRC1 IL27 CRACR2A BMF CXCR6 PTP4A3 SP6 GBP3 FLACC1 OVCH1 C6orf62 GPR65 MZB1 C6orf141 SCIMP PTN GPR171 FKBP7 RBMXL1 DDO TBXA2R TASL CAMK1 S1PR1 FLT3LG ATXN7L1 TMEM171 CCR7 SALL2 PAK1IP1 ANGEL1 PTK7 JPH1 TGFBI PWWP3A SNX30 TRMT61A SULT1C4 CXADR N4BP2 ELOVL3 TIMM23B RPS6KC1 IFNG SEMA3F SLC4A10 LRCOL1 MRPL1 HOXA7 CMTR1 DNAJA1 BMP8A CFH SRP19 GPR84 IL12RB1 ENDOD1 SELENOS SEMA4G TCEA3 MYCBP2 CCR1 C9orf40 IRF9 ELMO2 RBM43 MCL1 RIPK1 ROBO3 MATK NT5C2 HSPG2 BATF BLTP3A GBP6 TMEM217 YPEL3 PPM1K ATP8B1 TTYH3 APOBEC3F IL2RA FSCN1 SIT1 CDO1 APOL4 CDCA3 ACP6 MS4A2 MYOCD USP18 RRP15 RGL3 CD1B B4GAT1 CREM JAG2 PNO1 MSRB1 SLC27A2 FREM1 VPS26B GNG7 RIPK2 SOCS3 C3AR1 CYREN GIPC3 SORT1 BTN3A3 TXNL4B L3MBTL2 ETNK2 ZNF589 MSR1 GCH1 P3H4 CBR3 GPRIN3 AGBL3 TIPE1 DDX60 PPM1H RNF44 SEMA5A MFNG GSTK1 TNF GRIN3A S100A9 EGFL8 MAFB ZC3H12D NT5C3A DACH1 BAG1 PAQR4 PANX1 CASP1 ASAH2B SIGLEC1 LDLRAP1 PLD1 DSN1 QTRT2 IFI16 PRAM1 RBM20 SPRED3 CUL7 ST3GAL6 CCDC14 GMPR OAS3 MANF GPATCH11 ETV4 GINS4 FOXS1 PRKN EMP3 SEMA3G TCN2 TOP2A STRA6 OPTN PPOX ZNF318 FAM171A2 SSTR2 EPHB4 SBNO2 PPARG LTV1 IFNB1 ASF1B CCDC71L KCNH4 OTOGL IFNL1 MEI1 KLC4 CTSO SMCHD1 ABHD16A GAS2L1 TBX6 A2M CHST1 IFNA14 SPATC1L MLXIPL TRIQK C3orf38 SERPINB3 PYGM EDARADD GRAMD1B PARP14 FAHD2B CDC25C LOC102724197 THYN1 KIFC1 SPTLC2 AKAP6 CRELD2 CTSL TMEM143 CLEC12A CMPK2 AMN1 BORA SLC25A23 ACBD4 ERO1B NCAPD2 QPCT TAPBPL DESI1 HAVCR2 SLC46A1 GIMAP2 WDR4 DUSP15 IL10RA SPEG PSMB8 OLFML1 LMOD1 ARL3 CCL7 WDR27 PIGW PRF1 PECAM1 PSME2 TMEM150B CNDP2 SERTAD1 CPEB3 GBP7 INMT FANCA MMP15 FANCI RIPOR2 LILRB4 PAQR5 PXDNL RAB39A STX11 IL2 MFSD12 FAM229B KANK2 MT1A FBXO5 AP4S1 SH2D2A GDPD1 PGLYRP4 KCP CCDC136 SCAI FGD5 ERAP2 RBM11 CCL24 GBP4 DNPEP SLC37A2 GPER1 CD1C FZD4 PARP15 CD8A GUCY1B1 FAM124A NOP2 ITGB2 LGMN C1S ZNF154 EPN3 OTOF PPA1 IL17F TMTC1 TNFSF18 RASGRP4 SERPINB2 SERPINB4 IQGAP2 SLC12A6 KNTC1 NIP7 TCF3 ZSCAN5A HECW2 LCA5 DAPP1 TMEM126A CKLF TBC1D8 IRF7 IKZF1 TRIM14 CARD6 STAP1 RTN2 EIF5 SLC6A1 ZNF202 HMGB3 CCN4 TEX30 INSR CARMIL2 ASPHD1 EDA RRS1 VEGFC ZBTB49 PPP1R14A TAPBP NTRK2 PAX8 MDGA1 PRRT1 BAK1 CD200R1 KCNJ8 IL12RB2 PLIN4 TRIM69 MAMDC2 HELB SERPINB7 CD80 APOBEC3A SERHL2 SLC30A4 PTGR1 ABCA7 DISP2 ODF2L SLA2 DCAKD PIGZ ZFYVE19 TMPRSS4 MSH5 KMT5C PLLP MMRN2 RPGRIP1L FAM124B ABCD1 PSRC1 VSIG10L TIMM10 SLFN12 TMEM8B UBD PARP11 MCOLN2 SLAMF1 MAK16 ENTPD1 IRF8 PCDHB4 CHIA SYTL2 TIGIT BRCA2 VENTX TRPC3 PIP5K1B KCNE3 NHERF2 PML CELSR2 PAX5 PARP8 SOX4 PCDHGC3 CMKLR1 SOCS1 PYHIN1 NEDD1 MAOB ERAP1 PNPLA6 TNFSF10 CCL8 GMPPB PLPP2 GREM1 PRR22 SMAD6 FFAR2 LDAF1 C16orf86 OR52N4 PLEKHA4 JMJD7-PLA2G4B SIDT1 XAF1 VWA5B2 TMX1 HERC5 ANXA2R CDCA8 PCDH12 ANLN VSIG4 IL15RA PLSCR1 TLR5 NYNRIN B3GALNT1 CR1L IFI44 NUTM2B DERL1 ZBTB42 CNP ADAMTS10 TDRD7 QRSL1 ETV7 MAL TENT5A LGALS14 RYR2 GCNT1 GTPBP1 PNPT1 KCNC3 SP140 HEY1 ZNF324 PARP10 CDC42EP5 DRC8 ELF1 EME1 RNF148 POLR3C KIR2DL4 NFE2 SHFL LAG3 RAB23 TANC2 HEYL LGALS9 DOP1A UMODL1 FICD DTX3L PDF NRG2 SPATA6 EXOC3L4 EFNA5 AGFG2 GCOM1 MRTO4 SLC35F6 NDUFA9 FGF12 RXFP1 SDAD1 MMP12 SLFN12L CD8B STC2 MPST P2RX7 HORMAD1 GRIP2 PROM2 SLCO2A1 METTL1 SLFN13 NOTCH3 HR CLEC5A RASSF9 NRL ACACB MAN2B1 GRIA1 ACSM5 KLF6 CADPS H3-3B LAX1 APOL6 ADPRS GRWD1 OLFM2 RUNX3 IFNL2 ZCCHC2 MAX MMAA ORM1 IQCN NDRG4 CAPN12 FZD3 BAZ1A MCF2L UFSP1 SLC25A28 TMEM256 UBE2S MIS12 DIPK1B SSTR3 VEGFD IRF1 ANKIB1 APOL3 AMOT PSMB9 YPEL1 CD69 PRUNE2 SACK1A C5orf34 KCNT2 PSAT1 PRXL2B SCARB2 HOMER3 AHDC1 C17orf67 RNF208 GPR18 PLVAP HAS2 CBR4 EDIL3 GTF2IRD2 CCM2L APOBEC3G GPATCH4 PCSK4 PLIN5 PENK RCOR2 NID2 TAGAP LRP11 KPTN IFNA8 EPSTI1 NAGK ATF5 RUFY4 PELI2 FCGR1A HERPUD1 HAUS4 TVP23A IQGAP3 KAZALD1 PAIP2B ADAR SCN7A CSF1 ARHGEF3 CA13 JAML SCHIP1 MAT2A FANCE LPCAT4 HLTF POU2F2 TNFSF13B AGAP1 NRGN KIAA1755 SIRPB2 TLR3 GIMAP6 GRAMD4 SCML4 CLDN23 CFAP58 UBE2V1 GGTLC3 KTI12 IFNL3 MKI67 GRTP1 PTPN7 CIITA HIGD1B CCNYL1 DEPDC1 ESM1 MAD2L1BP WARS1 VASH1 TMIGD3 ZC3HAV1 CCDC150 SPMIP1 C19orf12 PI4K2B CXCL11 DENND1B IL18RAP PLAG1 CST7 ACYP1 ASPHD2 CD48 WASHC4 KLHL13 GPR15 POU2AF1 TMEM236 ANKFY1 STIMATE TFB2M TOP1 OLFML2A ITGAM PLEK PMEL ZNRF2 PTGS1 IFI44L TNFRSF18 SUFU LCP2 PLXND1 CARD16 NCF1 CACNB3 LYSMD2 TMEM62 SIX5 SLC1A4 UBR1 TP53I11 PUS1 NTNG1 VSNL1 RTP4 MAGED1 PSME1 GBP2 NUGGC ZNF267 CYP26B1 TESPA1 AMER1 CD38 CAMK2B RAB39B PLAAT4 DCSTAMP SCNN1D SFMBT2 CCNA2 NEURL3 SOX18 PC NOTCH4 GNB4 VWA2 FAM47E SUSD1 SERPINB9 SDHAF4 NBN TMEM229B TMEM106A UNC5B SHROOM4 CACNA1A EXOC3L2 QRICH2 KIAA0040 OPN3 IFIT3 DHX37 CD101 SH3BGRL2 MCEMP1 PPP2R5D FGL2 SLC8A2 ITGB4 ADGRE3 SDS SLC8A3 SH2D3C LCN2 KDELR3 UNC5C DOCK9 SLC47A1 ISG15 SOX12 CYP27A1 ZNF132 PPARA CGAS ZNF200 GJA4 VAT1 CAPN14 ZNF620 MUC5B FBP1 KIF11 FBLIM1 ACKR1 FMO5 SLAMF7 WDR25 HYOU1 ZNF248 LAP3 STAC SYT11 SPMIP8 NAP1L5 CIMAP1B ANK2 RIGI SYPL2 ADAMTS17 WSCD1 BRME1 ANGPT2 TMEM158 ZMYM3 GZMB MMP25 CARD9 MT1M PTGER3 HSPH1 SLITRK2 MASP1 PALMD SOWAHD GGTLC2 COL6A6 STAT2 BATF3 LRP5 DDIT3 IGF2BP3 PCDHGA11 SNX10 CYYR1 PTPRN2 RAD54L IL7R ZNF879 FKBP5 ZNF704 RSAD2 MOV10 FRMD3 ACOD1 ASCL2 PDGFRB PARP4 LANCL2 PTGDS ACE HEXD BMAL2 SH3PXD2B IFNA1 FAM107A FAM131A IRF5 PCDHGC4 PARP9 ADAMTS12 CHDH SPIN3 TNFSF4 MCUB BATF2 PSMB10 SPTBN5 SLFN5 NMI IL18BP TOE1 NR2F6 MLKL SLC71A1 ZNF107 ZNF484 LIFR TBC1D8B SETMAR MNDA PMM2 HAGHL KCNC4 ARRB1 TMEM100 CLEC3B CSAG3 DGKG C11orf91 GK5 CTNNBL1 ADAMTSL3 OR52N2 PRLR CTSS TAP2 ITGA7 SCAMP5 MEX3B IKBKE TLR4 MTHFD2 GALK1 MECOM NAPA TEX14 TRIM56 CASS4 ITIH4 TRIM38 MXD4 LIPG XYLT2 PASK ZNF90 TBC1D5 FERRY3 COL6A5 SAMD9 RAP1GAP ADA RBL2 RAB3D CARD11 CEACAM1 PYCR3 GIMAP7 TGS1 MAB21L2 NUDCD1 AP5B1 NUDT14 PHF11 DNAJB11 P2RX5 OLR1 SLC37A1 FANCD2 LY6E TRIM5 DUSP5 GIPR CX3CL1 ECM2 ANGPTL1 NRARP GPR137C RASL10B PGPEP1 OASL SP110 SLC46A3 LTA4H SWI5 RGS11 FAM24B PRSS36 DPT SLC2A12 APOL1 HDC ANKRD13B IL17C SLC3A2 CACNB4 HDX LOXHD1 RGL1 NUB1 ZNF613 PI15 POLR1B TMEM86A CDNF KLHL30 HLA-DOB JAK2 UBA7 MTURN CMTM4 TSPAN2 EPHA3 LACTB SERPING1 PTGDR RNF31 ZBP1 PTGR2 IFIT1B SVEP1 TMEM120B JPH2 GJB1 EPHX3 SERPINB8 ALOX5 DNM3 CDK5 ACP2 STMN1 MTCL2 IMPA2 RRN3 TRIM26 PHACTR4 CALHM6 ARHGEF10 RHEBL1 IFITM3 HAPLN3 GPR180 JUP POGLUT1 CTSW MT2A CBX2 ERBB4 TBX21 KIF26A USP15 SLC18B1 SPARC UTP14A EPOR IFITM1 SAMHD1 CD86 TCAF2 EDNRB SLC5A3 C21orf91 ADH1B TP53INP1 ENY2 MSTO1 DLL4 MGAT2 NUAK2 SP140L ADM2 EIF2AK2 RNF114 ADSL RARRES1 FLT1 CYB5D1 SHLD3 DNASE1L3 KBTBD3 ADAP1 RBP7 PCDHB3 ELFN2 NLRC5 ELF5 IFI35 PLA1A CORO1A COL11A2 PLD2 PEX11G TMEM140 PDE1C ARHGAP18 GPC4 NLRP12 UBE2L6 C1QB IL15 ABTB1 HELZ2 PCDHGA9 SCLT1 DOHH IKZF3 SLC1A7 CEACAM4 ITPRID1 IDO1 PNMA2 IFNA2 SLC25A22 PIK3AP1 CNTN6 SAA2 NCOA7 ZFP92 IL22 FKRP ISM2 TRIM25 GBP5 DIPK2B OAS2 PTGER2 FHOD1 PACSIN3 RIMS3 VAMP5 DYNLT1 SORBS1 NOVA2 LRCH2 XRN1 CFLAR DEPTOR RHOH MYCN TRAFD1 PTX3 NDRG3 ZNF75A CRMP1 CCR4 SLC31A2 C2orf42 RPS6KA5 REEP1 SLC11A1 AFF1 ORM2 MEIS1 DNAJC30 REC8 DDX60L ACKR4 NUDT13 TKT CCL2 MOB3C CFD TSPAN11 RAMP3 IGIP TNFSF8 CIT MAML3 CD74 LIN7B GAR1 TLR7 TMEM106C IRF4 EHD4 HPSE SNX20 SNX6 ICOS CCL4 DDB2 LMNB1 INAVA ITK CYP27C1 SDF2L1 B3GNT2 RIPK3 HERC6 GPR68 PPM1F PDCD1 TRADD CSGALNACT1 ICE1 CFB IFIT5 DIAPH3 IL7 ATG16L2 NUBPL ALDH7A1 TRANK1 ARHGEF17 DACT3 CC2D2B POC1A ZNF519 CD47 DMAC2L ZNF583 TASOR2 NOS2 TLR6 STX10 TEAD4 C1QC TMEM240 C1QTNF2 DACT2 TPBGL GOT1 FASLG TAFA5 LRRTM2 TCFL5 CASP8 CD7 CPD MTHFR STOML1 ZNFX1 MYD88 PMAIP1 KHDC4 ARC CYP24A1 PTPRF RETN ADCY6 CTXND1 FBXL20 PLEKHH3 TMEM268 SEC14L1 ZBTB32 PSMA4 ZHX3 PREX2 IRS1 MYH3 PLCB2 PRDM11 CENPN SMIM10L2A C4A LILRB3 CD2 CXCL9 ZCWPW2 SEMA6D MROH6 CCRL2 RNF19B TMEM45B BRINP3 HIRA SP100 ATP10A ZFP14 GPR132 MTSS2 S1PR3 SLC27A1 SEMA6C IFI27 CXCR4 AIM2 KPNA5 NPTX1 UTP20 SESN2 TMEM42 FOSL1 ANO8 PLCB3 ARHGEF11 NDUFV2 FIBIN MEX3A OGFR REXO5 FBXO39 IFIT1 GDPD5 FAM229A DOCK6 BCAS1 SELL KIAA1671 S100B IL2RB LPL CCL4L2 ANGPT1 C18orf54 CDK1 CSF2RB SLC15A3 FGD2 HSH2D GRPEL2 CHTF18 PTCRA KLHDC7B HESX1 FYB1 EML1 H3-7 LYPD5 MICB CHRM2 CCDC9B SIGLEC7 AGTR1 FGFR3 ZNF777 BLZF1 KCNQ1 PCYOX1L APOL2 THEMIS2 KLK7 DNAH2 RUMY1 LRRN3 TNK2 GJD3 SLC18A2 ARL6IP6 GBP1 TM4SF18 TFEC KIAA1958 PARP12 NOP16 URB2 NOL8 STAT1 GCLM IFIT2 CXXC4 FBXO6 MX1 USP42 ACSL5 CADM4 TRIB3 RUBCN CAPN13 CSF2 GAS2L3 TAP1 SAMD9L PRR36 ARHGAP15 IRF2 BTC NOL4L GSDMD LYPD6 P2RY8 KLHL24 BCL2L14 LOXL4 DOK4 ADAMTS8 SCYL3 EFNB2 TMEM132A TYMP GPC2 IL4I1 RIF1 OPRL1 EID3 SBK1 FST TPCN1 PAPLN USHBP1 BST2 FOXP3 SIGLEC9 LRRC75A NOP56 CA2 RNASE6 RSAD1 MX2 NIPSNAP3A MRI1 VSIR DCST2 SCO2 TRIM21 CD274 PCDHGB7 TOR1B CD96 SPATS2L HDAC5 RHEX CTLA4 TRIM22 IFI6 SEZ6L2 PCMTD2 DEFB1 FMNL3 ACOT9 NUPR1 MEFV IL1RN TRMT6 EPHB3 UPB1 SECTM1 BIN2 CASP7 HSPA1A LILRB2 PGM2L1 ADGRF3 GPR160 RBCK1 FYTTD1 FUT4 LRRC20 SPON2 AFAP1L1 IL33 SRPRB IFIH1 ACY3 NOXA1 NOD2 STAMBPL1 TBX15 MRPS6 CCR5 ABCC5 ISG20 CXCL10 PSMA3 DOCK10 ATP7B UNC93B1 TNFRSF10A DHX58 SLFN11 JADE2 RGS1 NT5DC2 PCK2 PNKD AGMAT RACGAP1 PGAP1 SHISA5
Column: TEMI_A_2402868_SM3741.xlsx-B16_24h-Gene_Symbol

Genes (1384): PSME1 TMEM132A SLFN12L ZSCAN5A GRPEL2 NUDT14 MIS12 PCSK4 JAML CYREN GPER1 IRF1 CD80 ZNF519 IL2RA DOK4 MAL VWA5B2 SEMA4G SLC1A7 FYTTD1 JAK2 IL7R GIMAP6 ZNF107 RIPK3 ADAMTS12 DESI1 IL2 BRCA2 FAM229B CCDC71L FHOD1 TOP1 ICOS C18orf54 RIPK1 RNF31 NDRG3 TAPBP MNDA TOP2A CSGALNACT1 TRIQK ACP6 ZNF324 SNX10 C3orf38 SH3BGRL2 PPP1R14A NIPSNAP3A GGTLC3 PGM2L1 DHX58 PLSCR1 IRF9 A2M SAMD9 MMP12 BAZ1A PRLR PMAIP1 FAM24B DMAC2L RHEBL1 FBXO6 KHDC4 LILRB4 LPL DDO RTN2 TBXA2R PML MCEMP1 C19orf12 CARMIL2 TRIM21 CCM2L STAC ADAR HAS2 ORM2 PALMD QPCT KLF6 DNM3 CD47 DOCK9 PRDM11 TMEM217 NCAPD2 LRP4 IFIT5 UBE2L6 MXD4 YPEL3 SRP19 SIGLEC1 RUMY1 HELB C9orf40 RUNX3 GMPR SIX5 APOBEC3F INSR ARHGEF3 SERPINB9 BLTP3A FREM1 CDO1 MAOB FUT4 SERPINB8 STX10 GPR137C ERBB4 DUSP15 IFNL3 HMGB3 S100B ANLN BATF3 GRTP1 CARD16 CD274 SEMA3F IL17C GZMB B3GNT2 LCA5 TTYH3 TDRD7 SPATA6 RNF19B TPBGL POU2AF1 ADGRF3 POC1A ADAMTS8 MCF2L INAVA FGL2 DNASE1L3 ADSL GBP3 AGBL3 LIFR PLCB2 TMIGD3 ISM2 EPHA3 SLC46A1 MOB3C SP6 SLC2A12 GBP7 LDLRAP1 SAMD9L STAT1 MLXIPL PLAG1 ELF5 NRG2 TMEM236 KIAA1755 NUGGC LMOD1 RGL1 VEGFD CCL7 MZB1 DIPK1B FLACC1 STIMATE GPR15 BATF MEI1 KIAA1671 TLR6 GBP1 TAFA5 HERC6 BATF2 TCFL5 CDC42EP5 RARRES1 TBX21 LAG3 SPMIP8 CD7 IGIP IRF7 MAK16 RNF44 ZFP92 CD2 BAK1 PTX3 CADPS FAHD2B HSPG2 CRMP1 OTOGL GMPPB RSAD1 DPT TMTC1 SLC27A1 RIPK2 MAN2B1 IL15 IRS1 MAD2L1BP SLFN13 RBM11 ASPHD1 NT5C3A SRPRB SLC15A3 C1S RAD54L PREX2 NTNG1 DIAPH3 PRRT1 PLPP2 C4A SDAD1 MEX3B CSF2RB PAK1IP1 OASL FANCA UBR1 ABCC5 ABCA7 DNAJB11 CPD TRIM5 DNAJA1 IL18RAP MRPL1 CCNA2 FZD3 SLFN11 NBN PWWP3A DCAKD GK5 HSPA1A CEACAM4 GPR180 PLIN5 SLITRK2 PLAAT4 TPCN1 PCK2 GRIN3A STMN1 TIPE1 EFNA5 TBC1D5 CX3CL1 UFSP1 TMEM240 SSTR3 OLFML1 VASH1 SERHL2 ERAP2 CYP27A1 SLFN12 DOHH TIMM23B ETV4 CXCL9 PARP8 CADM4 TTC38 MPST PTGR2 SEMA6C PAQR5 PRR36 TRIM25 FRMD3 KPTN CD48 REXO5 DIPK2B TMEM45B RBL2 NUAK2 INMT SP140L PCDHB3 BMP8A LPCAT4 KNTC1 MT1A RUFY4 PARP14 IRF4 ARHGAP15 GSTK1 COL6A6 RYR2 ANGPT1 ZNF75A NUPR1 IL27 TLR3 NAGK PLA1A MYCN HELZ2 FYB1 PC GSDMD TNK2 PEX11G ACBD4 SLC8A3 IFI44L RUBCN ZHX3 SNX6 CTSO NOTCH4 SLC6A1 IL7 STAP1 CCR4 CTSW FAM124A EML1 DDB2 MYOCD CIMAP1B C21orf91 LIPG CASP1 GBP5 TMEM171 CCR5 NUBPL TLR4 DACT3 RNF213 CLDN23 ARHGEF10 AIM2 TXNL4B PYCR3 MATK PLCB3 SAA2 CSF2 ROBO3 PLEKHH3 SPMIP1 GAR1 GBP4 PANX1 STRA6 CNDP2 GPR84 RAMP3 IFIT3 SCYL3 HDC ELOVL3 SLC4A10 PGPEP1 ODF2L RRN3 MT2A CHDH GBP2 RAB39A ACE SLC25A22 GPR132 ADAMTS17 GRIP2 LRP5 LILRB3 PARP15 DTX3L MANF CD96 IFIT2 NCOA7 SLC8A2 CA13 CREM KCNH4 BTC LGALS9 IGF2BP3 MECOM NOL8 DNAH2 KTI12 TCAF2 SELL TAPBPL ADA ZCCHC2 USP42 FBXO39 PTGR1 DLL4 PAX5 TOR1B SDF2L1 HAPLN3 DNAJC30 NOD2 NFE2 TRIM69 TMEM106C EID3 SOCS1 SCIMP PPM1K CYP26B1 NOL4L GNG7 ZNF154 GDPD1 TRAFD1 SERPINB3 CDK5 FCGR1A TM4SF18 MMP15 RASSF9 ADM2 TANC2 IL18BP ZBTB32 SEZ6L2 TRPC3 EPOR TMEM229B CD38 MUC5B CSAG3 EMP3 PTGDR SOX18 CCDC9B SLFN5 OLR1 PUS1 LRCH2 PPM1F SECTM1 UBA7 BST2 FST ACY3 KLHL24 VENTX LIN7B SYPL2 TASL GCNT1 OTOF PDE1C LYSMD2 PARP10 PLEKHA4 ANGEL1 PIGZ ARHGEF17 EPHX3 PNO1 RNASE6 IFNL2 SETMAR PIGW TBX6 PCDHGA11 KCNC4 GIMAP2 EDIL3 HSPH1 NDRG4 LTA4H CCN4 SBK1 KLHL13 UNC5C PCDHGB7 SHROOM4 ERO1B PIK3AP1 UPB1 LRP11 PTN TEAD4 ADGRE3 S100A9 PPA1 HEXD MGAT2 PCYOX1L C5orf34 KCP HERPUD1 CELSR2 ANKFY1 PLVAP RPS6KA5 CCL4 NUDCD1 SIGLEC9 EFNB2 PTPN7 IL1RN NPTX1 EPSTI1 C6orf62 C16orf86 IFI44 JUP MYCBP2 WASHC4 KMT5C GRAMD4 LYPD5 SCAMP5 PAQR4 ZNF583 IFNA2 SMIM10L2A FKBP5 POLR3C CCRL2 TGFBI SIDT1 MSH5 PCDHGC3 CYYR1 TRIM22 CTSL LOXHD1 POGLUT1 ADAP1 MAMDC2 SP110 PSME2 SLC5A3 ZBTB42 CDH3 SCNN1D CD1C NOXA1 IL2RB DRC8 SERPING1 CCNYL1 OLFML2A TMEM8B TMEM120B AGFG2 RNF208 ARRB1 IFNB1 CCR1 LOXL4 PCDH12 PNPT1 TEX30 CD200R1 SP100 COL11A2 H3-3B EPN3 FGFR3 MLKL EGFL8 IQGAP3 CLEC3B FAM124B ARL3 DCST2 SCLT1 AMER1 GUCY1B1 SLC37A2 CMPK2 ZNF132 RNF148 SEMA3G HIRA CD8A RAB23 ISG15 MDGA1 TNFSF10 ISG20 PECAM1 ARHGAP18 SSTR2 PIP5K1B NT5DC2 METTL1 XAF1 UBE2S SACK1A PACSIN3 ANXA2R BCL2L14 BRINP3 PDGFRB HORMAD1 CAPN12 ACSM5 TLR7 PLIN4 TBX15 RHEX CRELD2 FOXS1 IQCN ZBTB49 SP140 LDAF1 CALHM6 CSF1 S1PR3 ALOX5 C11orf91 CTXND1 MTHFR IFI35 IMPA2 KIF26A OLFM2 TMEM86A CCDC14 REEP1 ZNF777 GPR171 CCL2 CDCA8 CCL4L2 CARD6 APOL2 NOP2 ICE1 RPS6KC1 UBE2V1 BLZF1 PSMB10 CYP27C1 ETNK2 SLAMF7 SLC30A4 HERC5 HDAC5 PTGDS MMP25 CXCR4 TRIM38 GINS4 EIF5 KANK2 LRRC75A CTLA4 GIPC3 NOS2 LGMN GDPD5 PTP4A3 SVEP1 CHST1 FAM229A STAMBPL1 LILRB2 QRSL1 CMKLR1 SWI5 SPIN3 CCR7 OPTN DEPDC1 CBR4 HESX1 HEY1 BIN2 IQGAP2 TVP23A CENPN DGKG UMODL1 C6orf141 IFIT1 ZNF620 OAS3 CLEC5A PRSS36 PTGER3 TENT5A RAP1GAP RAB39B NRGN KCNC3 DOCK6 LRRTM2 NOTCH3 UTP20 PSAT1 RBMXL1 CORO1A FSCN1 RRP15 SLC12A6 SLC16A10 VEGFC ANKIB1 TINF2 SLC47A1 CD69 ZNF589 VWA2 GJB1 RAB3D KCNT2 HEYL NMI GPC2 KDELR3 CFB APOBEC3G AMOT CASP8 CPEB3 ANGPTL1 MX1 NEDD1 BRME1 TKT TYMP DOP1A SLA2 APOL3 MAFB CFD MSR1 TNFSF13B PRF1 FMNL3 C1QB TP53INP1 SH2D2A ASPHD2 LRRC20 ZNF318 FLT3LG GPR68 TLR5 RPGRIP1L HOMER3 MYD88 IDO1 GCLM IFNA14 PCDHGC4 PCMTD2 STX11 GPR18 SPATC1L RCOR2 SIRPB2 EDARADD ACOD1 PXDNL FAM107A IKZF1 DNPEP VSIG10L CDNF NR2F6 TOE1 TMEM106A RBM20 NHERF2 LRRN3 NEURL3 NLRC5 ADAMTS10 PHACTR4 PMEL CAMK2B SHLD3 APOBEC3A ELFN2 FAM131A GTPBP1 GJA4 CXCR6 DACT2 DHX37 ANK2 BORA ZCWPW2 AHDC1 ARC OR52N2 SERPINB7 KIFC1 SEMA5A OR52N4 KIR2DL4 STC2 SULT1C4 USHBP1 FAM47E ASCL2 GPRIN3 CAPN13 SLCO2A1 LMNB1 FBXL20 TCF3 FIBIN TNFRSF18 ATF5 HECW2 EXOC3L4 DDX60L JPH2 CIITA ITGB4 ACACB THYN1 ZNF248 CARD11 SERPINB2 IFNL1 HLTF AP5B1 CFH FLT1 MAGED1 ATP7B XRN1 IRF2 SCAI ZNF879 SYT11 SORT1 FGD2 CFLAR ST3GAL6 APOL1 IL12RB2 CR1L STAC3 RGS1 ANO8 N4BP2 FFAR2 B4GAT1 CNP ASF1B SLC46A3 RTP4 MTCL2 GCH1 HOXA7 FOXP3 OAS2 SNX30 CACNB4 PNMA2 PTCRA SLC18A2 ABTB1 SCN7A P2RY8 CDK1 KAZALD1 PROM2 P2RX7 IKZF3 NID2 TBC1D8 BTN3A3 SERPINB4 PPP2R5D SLC3A2 TIMM10 CYP24A1 WDR27 MS4A2 SOX4 DEPTOR SLC37A1 NIP7 WDR4 TIGIT MCUB VSIG4 C1QTNF2 SLC35F6 GAS2L3 ARHGEF11 RIGI RIPOR2 CBR3 LCN2 NT5C2 NOP56 TMEM42 CD86 RBP7 SHISA5 MTURN TSPAN2 PSMA4 TESPA1 FGF12 IFI27 FANCI TCEA3 FKRP GRAMD1B ZNF704 GPC4 CST7 FMO5 RRS1 CCDC136 IL10RA DISP2 USP18 SLC31A2 CCL8 SPTLC2 PELI2 TCN2 ENTPD1 ZNF613 ZNF267 FERRY3 GNB4 TRIM26 JPH1 MEFV TRIM56 FZD4 FBXO5 CMTR1 EPHB4 PARP4 KLHL30 PI15 SERTAD1 LTV1 TRIM14 ITIH4 RSAD2 SPTBN5 REC8 ELF1 NDUFA9 SFMBT2 RIMS3 RETN ITGB2 IFI6 FKBP7 RASGRP4 TRADD GJD3 PLD2 ATG16L2 EDNRB DACH1 HLA-DOB HAVCR2 KCNE3 GOT1 KLK7 IFITM1 PTPRF VPS26B ADAMTSL3 EIF2AK2 CD1B PTGER2 GCOM1 IFNA1 ANKRD13B N4BP1 RACGAP1 URB2 SH3PXD2B SPATS2L SUSD1 SEPTIN4 LCP2 CTNNBL1 OGFR PPOX JAG2 SDS DAPP1 SAMHD1 IL15RA PRAM1 KCNJ8 PRXL2B TAP2 ZNF202 DERL1 SCML4 ZMYM3 PHF11 CD74 C2orf42 FOSL1 RIF1 RNF114 SMCHD1 MYH3 CHRM2 CMTM4 MSTO1 IL12RB1 MEX3A PYGM NTRK2 NUB1 TMEM100 CBX2 PLD1 ATP10A CASS4 CARD9 ASAH2B WSCD1 DSN1 ENY2 LGALS14 UTP14A SHFL SEC14L1 CDC25C H3-7 NAPA PCDHB4 USP15 MRC1 MCL1 OAS1 TRMT61A SDHAF4 VAMP5 ZFYVE19 P2RX5 CTSS ENDOD1 TASOR2 SH2D3C MICB RBM43 GIPR CNTN6 TEX14 CCDC150 PLLP SPRED3 MX2 DDX60 TFEC AFAP1L1 ACKR1 HAGHL ZNFX1 IFNG TNFSF18 TMEM140 SORBS1 S1PR1 NOVA2 PDCD1 UBD TSPAN11 ALDH7A1 AKAP6 SLC11A1 PLEK EXOC3L2 TMEM150B AP4S1 NUDT13 SLC27A2 ACYP1 VSIR PMM2 CYB5D1 MROH6 PYHIN1 SOX12 CGAS AMN1 ACOT9 PI4K2B TNFSF4 FGD5 NUTM2B IL17F ZBP1 TMEM268 MRPS6 TNFRSF10A JADE2 EME1 AGAP1 MRTO4 NCF1 C3AR1 ARL6IP6 IFIT1B CXADR VSNL1 NYNRIN ATXN7L1 NDUFV2 PDF KPNA5 TMEM256 HSH2D XYLT2 MRI1 TMEM158 NLRP12 FANCD2 BMF CDCA3 THEMIS2 SELENOS PNKD NRARP DEFB1 CACNB3 PLXND1 ELMO2 ZNF200 CD8B GRIA1 MMAA CACNA1A BMAL2 ZNF90 PARP11 SLC1A4 RHOH TRMT6 PARP9 NAP1L5 MEIS1 EHD4 TNFSF8 MTSS2 SALL2 CASP10 GGTLC2 PTK7 MOV10 DOCK10 P3H4 UNC93B1 ITK GIMAP7 CRACR2A OVCH1 HPSE SPARC ADH1B ZC3HAV1 RBCK1 AFF1 LANCL2 SLC25A28 PSMB9 CIT MFNG ABCD1 BCAS1 VAT1 PAX8 TMPRSS4 ZNF484 COL6A5 STOML1 IRF8 PPARG CXXC4 MSRB1 TMX1 SIGLEC7 ERAP1 SOCS3 OPRL1 PAIP2B HDX SNX20 PRKN LAP3 SLC25A23 ADCY6 FBLIM1 CKLF RXFP1 PTGS1 MAB21L2 PENK LYPD6 ECM2 PRUNE2 UNC5B MCOLN2 PTPRN2 TGS1 PSMA3 CXCL10 SBNO2 TFB2M KCNQ1 JMJD7-PLA2G4B FANCE TMEM62 ORM1 MKI67 ESM1 GAS2L1 NRL SOWAHD MAML3 APOL6 MT1M TMEM143 PPM1H SLC18B1 POLR1B GREM1 C1QC CC2D2B SUFU AGMAT DCSTAMP H2BC6 GPR160 BAG1 PAPLN PASK FBP1 HIGD1B IL4I1 KLHDC7B EDA DYNLT1 HYOU1 ITPRID1 TNF SCO2 ITGAM GALK1 TP53I11 TBC1D8B RGL3 LRCOL1 TMEM126A KLC4 LAX1 TRIB3 PARP12 PNPLA6 SPON2 ETV7 IL22 FICD TRANK1 WDR25 ANGPT2 EPHB3 ACKR4 SLC71A1 CCL24 DDIT3 PPARA CA2 GTF2IRD2 TAGAP IL33 IFITM3 KIAA1958 PSRC1 STAT2 IRF5 SCHIP1 PCDHGA9 ITGA7 KIF11 ATP8B1 TAP1 SYTL2 SIT1 IFNA8 WARS1 SESN2 MMRN2 CLEC12A MAT2A CUL7 SMAD6 ABHD16A IKBKE HR GRWD1 ZNRF2 APOL4 DENND1B GPR65 PSMB8 ACP2 RASL10B ADPRS L3MBTL2 MASP1 ANKRD36C C17orf67 IFIH1 CXCL11 PRR22 CEACAM1 CFAP58 YPEL1 B3GALNT1 OPN3 FAM171A2 PGLYRP4 ZC3H12D ACSL5 MFSD12 HAUS4 MAX KBTBD3 DUSP5 NOP16 IFI16 PGAP1 KIAA0040 GBP6 FASLG SPEG CD101 POU2F2 LY6E GPATCH11 LACTB CAMK1 SLAMF1 SEMA6D MTHFD2 CASP7 CAPN14 AGTR1 QTRT2 SCARB2 GPATCH4 ZFP14 CHTF18 CHIA RGS11 QRICH2
Column: TEMI_A_2402868_SM3741.xlsx-B16_24h-ENSEMBL_ID

Genes (806): PML OLFML1 EIF2AK2 PSMB8 PARP12 GSDMD C4A NLRC5 TAGAP SLA2 SSPN ASCL2 ALPK1 CIMAP1B TAP1 STAT5A CARD6 MMP15 APOL6 BTN3A1 HLA-F GPR132 PSMA4 STARD8 CACNB4 CR1L ABCD1 CD274 PLEK ABCA13 DNAJA1 NETO2 RAP1GAP GCH1 CD180 WDR25 SH3RF2 USP15 LTA4H GPRIN3 PRRT2 SQOR TRIM38 TCAF2 TAP2 ODF2L MOV10 VWA2 RUNX1T1 LGMN RAMP3 SP110 RGL1 ASPHD2 VAMP5 WNT5A DUSP5 CR1 NFE2L3 DBF4B SIDT2 DYNLT1 EID3 PCDHA3 IFNL3 TLE4 GZMB NUCB1 CXADR CACNA2D2 CIITA SCLT1 ZNF267 PCK2 PRLR PCDH18 SLC25A22 SGPP2 XAF1 PRR36 PTN EPSTI1 PPM1L IGF2BP3 CAND2 ETV4 C1R SLC18A2 UBQLNL SAMD9 SLC16A10 AFF1 JAK2 LILRB4 PLA1A TRIM25 SLC11A1 NACAD WASHC4 CBR3 SELL STAC ATP2C2 GBP7 STC1 PHACTR4 REC8 HSD17B6 TPBGL MMAA TANC2 TLR7 AIM2 PRF1 PRORP C19orf12 VSIG4 GBP4 REPS2 FCGR3B PGM2L1 CCL4L2 IKBKE ETV7 GJA4 RBCK1 HLA-E SHISAL1 CACNA2D3 RIPOR2 SHISA5 ADGRE3 LGALS9 BMAL2 SOX6 B2M IFI16 ANGPT4 RETN NT5C3A SIGLEC7 DOCK10 KCNE3 SP100 RXFP1 HELB CNP DTWD2 IL18BP CXCL5 FAM167A TENT5A SLFN12 DPP4 GSTK1 IL18RAP DGLUCY LYSMD2 DENND1A GCNT1 TRADD BRCA2 MMP9 CASP1 NAGK TXNL4B ANOS1 HLA-C RNF31 HIRA APOL3 ADAM11 ZNFX1 IFIT3 ZNF618 PLEKHA4 FABP4 FCGR2B ANKFY1 NR1H3 HAVCR2 FBP1 ENDOU GBP6 YEATS2 OR56B1 CYP21A2 TRANK1 PCDH12 OR52N2 OAS3 KLF6 GBP2 CSF1 CMTR1 KPTN PIWIL4 IFITM3 TCN2 ADGRE5 IL2RB IRF1 ENDOD1 LACTB MYBPC3 KLHDC7B PLA2G12A SHFL CLEC12A SP140 CCR1 CA2 FAM107A UNC5B PPM1K LGI4 WARS1 APOC1 LY6E RAB3IL1 DGKG FANCD2 IL15 ENTREP3 ADPRS CCL8 IFI27L1 TMEM106A LRCOL1 HERC6 S100A9 ZNF107 PNPT1 ZNF132 LRRTM2 CTSO VSIG1 KCNH4 SORT1 ELMO2 BTC CMPK2 ISLR CD302 MTURN CADPS IRS1 CETP SH3BP2 APOL4 PPM1H MCEMP1 IRF9 SCO2 GRIN3A FYTTD1 RIPK3 APOL1 CHDH RNASE6 ANKIB1 C3AR1 OPN3 RELA SLC2A12 NTN1 CATSPER1 LRCH2 EVI2A RBM11 CYREN ZC3H3 ARHGEF3 CD80 CCRL2 GBP1 ANK2 CNTN6 CHIA C4orf33 HMGB3 ABCC9 CPA3 SLFN13 IFNA1 ANGPT1 PPARGC1A P2RX7 C1QB SFMBT2 ORM2 CPEB3 CSF2RB KCNC3 LYPD5 FAM124A NEURL3 LIFR PLAAT2 ADAMTSL3 TMEM256 MAFB PLS1 CACNA1A MEFV APOBEC3C FABP5 IFIT2 TFCP2L1 TAPBP PI4K2B UBA7 PARP9 SCHIP1 GIMAP8 CXCL10 SPTLC2 IRF8 NOD1 RNF19B ARSK IFIH1 TRIM5 CARD16 ACKR1 APOL2 PLD1 IFNL2 KITLG MYD88 APOBEC3F SLC37A1 IL4I1 LCP2 EFNB2 MOB3C SSTR2 NAPA STIMATE TRIM69 IL13RA2 PSME1 NLRP12 F11 RNF114 PDCD1 OPTN PSME2 LGALS3BP TFEC PCDHA10 GCHFR ATXN7L1 EYS GBP3 GMPR AP5B1 STAT2 CDC7 EME1 OR52N4 DES SMPD3 PAQR5 IRF2 USP42 C1QC ADCY5 MDK MAX LAX1 LAP3 GIMAP4 BTN3A3 SIT1 NOTCH4 SLFN12L STEAP4 PLEKHF1 MYCBP2 EVI2B PTGR1 NDUFA9 ITPRID1 RIGI CTSS BTN3A2 MRC1 HPGD HOMER2 SH3BGRL2 PARP8 NUDT13 GUCY1A2 ATF5 PLIN4 TENT4B DHX58 IFI35 DDX60L TSPAN15 CXCL11 FMR1 MGAM CASP10 GRIP2 RPS3A NOS2 HADH PAK3 VEGFC TRIM14 LPL CASP7 SLC4A4 USP18 CD38 PC THEMIS2 CHMP5 ANKRD36C MICB KCNQ1 NBN AQP3 NOD2 ANTXR2 CALHM6 PARP15 TRIM6 IFI44 ESM1 TMEM163 TSPAN7 RARRES1 MLKL FGL2 CRB3 FYB1 CEACAM1 DDO SIGLEC1 ATP10A IL12RB1 TIMM10 CFH CD52 CD2 TPSG1 ISG15 LYZ MMP8 PYGM MFSD12 ANGPTL1 CAT TKT FASLG GRPEL2 CEP57L1 GIMAP7 POGLUT3 UNC93B1 VCAM1 SSTR3 RORB PATL1 HLA-A SLC46A3 XRN1 RHEX ARHGAP20 TMEM62 ELF4 CCDC71L MEX3B TMTC1 VENTX NUP62 GPR34 SLC15A3 CCL20 SAMHD1 RIMS1 HLA-DOB DOP1A ZBP1 SOCS1 IL15RA DDX60 JADE2 SORL1 CALHM5 ZFP42 C6orf62 IFI6 TSPAN12 NEFH NTRK2 BATF3 ANXA2R BLZF1 CD40 OTOF AMER1 TMEM171 CXCL9 HERC5 LGALS14 FFAR2 CHML SNAI2 RIPK2 FLT1 SP140L ST3GAL6 KCNT2 MMP25 NTNG2 HAPLN3 ZG16B LDB2 HECW2 ADAR CD101 IL12RB2 CELSR2 KPNA5 SYNC S100B LOC102724197 BCAP29 MCUB ZFYVE26 GPATCH11 C1S NAGS ITGAX CFB IL27 NT5DC2 SNTB2 MYCN SLFN5 CLEC5A GPR84 CTNNBL1 PSMB9 ACAN IFIT5 PLSCR4 CGAS CSTB EDA NT5E GTPBP1 PRDM8 ABCC3 IRF7 C17orf67 IFNL1 TESPA1 C4B SLC31A2 MICAL2 RSAD2 IFI27 ISG20 ALPL TAPBPL INSR PLK2 PPBP UMODL1 OGFR BCL2L14 CTSL ITGAM EDARADD MX1 AZIN2 PARP14 FBXO6 SEMA3G SMCHD1 ALOX5 ADAMTS4 C21orf91 ZBTB32 ENAM TNFSF13B TDRD7 LDHB DTX3L FCN3 ACTBL2 GREB1L TRIM26 PLSCR1 REEP1 TSPAN8 NECTIN2 KIAA0040 BATF2 DCSTAMP TGM2 TNFAIP2 FBXO39 GBP5 JAML SPATS2L MCL1 C2orf92 HLA-B TLR3 STAT1 PCNX1 IFNG SNX10 PRSS22 TLR4 CACNA2D4 CCL24 RBM43 PLXDC2 SLFN11 RUBCN IFIT1 FAM221B IL17C DPEP2 SGCB RGS7BP IFNA2 PRAM1 PERP LAMA3 EXOC3L4 SLAMF1 AGRN OASL ACOD1 ACP2 LAG3 MATK CX3CL1 IFNB1 RTP4 PSMB10 PDCD1LG2 TMEM140 MPZL3 FOXP3 ELOVL3 APOBEC3A IFITM2 AGTRAP SCARB2 RUFY4 TXNIP CBLN3 TRPC3 SOCS3 SECTM1 FITM2 GRAMD1B PECAM1 CXorf38 IDO1 CD74 TEP1 ARHGEF11 HELZ2 SPRR2A ZC3HAV1 RND3 TNFSF10 NUB1 GJD3 MLPH IFI44L PRDM6 FGF12 KMO PMAIP1 SBNO2 KIR2DL4 TMX1 VCPIP1 FGFR3 PROCR ZCCHC2 ERAP1 PXDNL BLTP3A KIAA1755 IFITM1 TASL HOXB5 NOXA1 SLITRK2 ZBTB42 SCYL3 ABHD16A NUDCD1 ARHGAP18 GIMAP6 RAPGEF3 OSR2 SAMD9L SEMA6D MUSK TRIM56 TRAFD1 BRI3BP RHOH GIMAP2 H1-0 UNC5C TC2N COL12A1 BOC ARHGDIB STOM TMEM45B NOS1 PHF11 MX2 CXXC4 PARP11 CFLAR NUPR1 MMP12 BCKDHB RHEBL1 NRARP PLAAT4 WDFY2 MAP1A STAC3 TRIM22 HEY1 IGFBP6 NCOA3 STOML1 PARP10 LAMC2 TYMP SLC30A4 MTHFR F13A1 CCL7 IL1RN OLR1 TNFSF15 XIRP1 VSIG10L GOLM1 AGR2 TRIM21 MCCC1 TMEM268 CYP3A5 TNK2 GNB4 ASAH2B CCL2 NMI HEXD SIRPB2 CMTM4 CNDP2 PLIN5 TDRD9 ZNF248 ISM2 SLAMF7 FOLH1 BST2 FANCA SERPING1 TRHDE ZFHX4 OAS2 UBD ERAP2 QPCT UBE2L6 TMEM229B DRAXIN APOBEC3G CD7 SLC25A28 PSEN2 GPR150 EMCN IFIT1B CCL4 NFASC FNIP2 RPS6KC1 PIP5K1B MDGA1 HSH2D GLIPR2 ITGB7
Column: TEMI_A_2402868_SM3741.xlsx-B16_48h-Gene_Symbol

Paper: PMC11421153 (part 1 of 2)
